Paper: PMC6571551
Gene lists read by software from the paper's tables and supplementary files (Rummagene). Names were converted to human gene symbols, whatever the organism studied; row order is not kept.

Column: jcm-08-00731.nxml--Cytokine_Chemokine
Genes (14): CCL19, CCL2, CCL3, CSF2, CXCL10, CXCL12, CXCL13, CXCL9, IL10, IL17A, IL17F, IL22, IL27, IL6

Column: jcm-08-00731.nxml--Immune_Response_Cytokine_Chemokine
Genes (15): CCL19, CCL2, CCL3, CSF2, CXCL10, CXCL12, CXCL13, CXCL9, IL10, IL17A, IL17F, IL22, IL27, IL6, RHOD
